Paper: PMC10229642
Gene lists read by software from the paper's tables and supplementary files (Rummagene). Names were converted to human gene symbols, whatever the organism studied; row order is not kept.

Column: 41467_2023_38480_MOESM21_ESM.xlsx-Sheet1-Unnamed_9
Caption: rs7277**19**  Supplementary Data 19
Genes (20): ASTN2 OR1L6 OR1Q1 NACC2 TRAF2 OR1J4 DIPK1B OR1L1 OR1N1 BRD3 OR1L4 OR1B1 OR1N2 TLR4 LCN1 TMEM250 OR1L8 OR1L3 FNDC3A QSOX2

Column: 41467_2023_38480_MOESM17_ESM.xlsx-Sheet1-Unnamed_1
Caption: P = 1.46 × 10−6 in K-haplogroup-stratified GWAS with N = 23,131 (Supplementary Data **15**)  Supplementary Data 15
Genes (11): DEFB132 PCCB ETFA CADM2 GRIK3 MFHAS1 MSRA GATA4 BMAL1 MTMR9 XKR6

Column: 41467_2023_38480_MOESM6_ESM.xlsx-Sheet1-Unnamed_6; 41467_2023_38480_MOESM8_ESM.xlsx-Sheet1-Unnamed_6; 41467_2023_38480_MOESM7_ESM.xlsx-Sheet1-Unnamed_6
Caption: \usepackage{mathrsfs} \usepackage{upgreek} \setlength{\oddsidemargin}{-69pt} \begin{document}$${se}=0.006$$\end{document}se=0.006, \documentclass[12pt]{minimal} \usepackage{amsmath} \usepackage{wasysym} \usepackage{amsfonts} \usepackage{amssymb} \usepackage{amsbsy} \usepackage{mathrsfs} \usepackage{upgreek} \setlength{\oddsidemargin}{-69pt} \begin{document}$$P=8.19\times {10}^{-**4**  Supplementary Data 4
Genes (13): MT-ATP8 MT-ND5 MT-ND3 MT-ND6 MT-CO1 MT-CYB MT-ND2 MT-ND1 MT-ND4L MT-CO2 MT-ND4 MT-CO3 MT-ATP6

Column: 41467_2023_38480_MOESM12_ESM.xlsx-Sheet1-Unnamed_1; 41467_2023_38480_MOESM12_ESM.xlsx-Sheet1-Unnamed_2; 41467_2023_38480_MOESM12_ESM.xlsx-Sheet1-Unnamed_3
Caption: yielded 54 associations from 48 unique genes at P < 0.05/2,099 = 2.38 × **10**  Supplementary Data 10
Genes (48): FASTKD5 UBE3B TMX2 TANC2 ERCC8 DCAF5 TCF4 HSPA5 RNF123 MMAB CYB5B SYBU NIPSNAP3B ABHD16A MTG2 CYP17A1 ATP5MG SLC30A9 ENTREP3 PRKCA MRPS33 UQCC2 USP34 FKBPL PCCB COX6B1 PPA2 MACIR NF2 ICA1L SND1 AMT AKAP10 EXD2 ZBTB32 SDHAF2 MSRA HSPA1A FBXL17 CLUH GALNT3 PKLR RHOA MDH2 STYXL1 MIEF1 HSPA1L DLST

Column: 41467_2023_38480_MOESM25_ESM.xlsx-Sheet1-Unnamed_1
Caption: IMPI exclusively and the remaining 51 were reported in Mito Carta exclusively (Supplementary Data **23**)  Supplementary Data 23
Genes (2176): ACSL4 PRODH2 ALDH3A2 ALDH6A1 CNKSR3 WDR54 RAB35 FBXL4 C2orf68 CYP11B2 ALAS1 TRAK1 MICU3 TMTC3 CCDC191 GLOD4 RPL36AL BMP4 LACTB TXNDC12 NDUFC1 SLC25A16 TMEM11 COX10 TCIRG1 DMAC2 ISCA2 NR2F1 SPATA22 TBC1D15 ASB8 MRPL34 FDPS ACADS ABCG2 NDUFB1 DNAJC4 CYP24A1 BCAT1 ERI2 TIMCC PCYT2 MYG1 CISD1 MRS2 GOLPH3 SPCS2 CNPY2 UQCC1 SLC4A11 DHRS1 ACAD8 MAPK3 PDSS2 GNA12 TBC1D9 NKTR AREG HSDL2 PDK2 PIF1 PLEKHJ1 ACTG1 DOK4 VARS1 TGM1 TUSC2 TM9SF4 USP42 ZNG1E FARSA SUGCT CDO1 SARM1 HRK ACADVL DNAJC30 AP2M1 ABCC12 HIGD1A ACAA2 SUCLG1 MRPS2 USP30 REXO2 VRK2 ITPA RAB8B TOMM5 BCLAF3 NUDT19 RNF185 SSBP1 CCT6A FKBP8 NME6 TCF4 TFB2M CASP8 MAPK11 PGS1 ATRNL1 CLIC4 YME1L1 MPV17 IDH3A NR3C1 HDHD3 MRPL53 EEF1G PPP1R12B SRM ACOT7 RPS24 CDC25C BNIP3 SLC25A14 NIT1 NOP9 MCEE GRK6 SLC25A20 SERHL2 TUBA4A LRRC28 CCDC51 RIMS3 TMEM115 WNT7A RSL24D1 UQCC3 LYRM7 COXFA4L3 MGST3 MORN1 DIAPH1 STAT3 AASDH NAGS PPIB C19orf12 TMEM200C TMEM143 HVCN1 ADGB PICK1 SPATA19 PPL MRPL54 NDUFB9 PRXL2A NDUFS7 UQCC4 ABCA8 PLIN5 MRPS16 TUBA1A NDUFS2 BAIAP3 OCIAD2 PNKD NDUFAF4 CIDEC MAOB METTL8 PRORP SLC25A12 NOL3 SFXN1 OTX2 AGXT2 ISCU SOX4 ACSF2 PABPC1 SPRYD3 ACSM3 ATP13A1 EXD2 ABCB6 PACS2 RCN2 ABCA9 ACTN1 IMPA1 ULK4 DUSP26 GPD1 TRAF3 UQCRH ACYP2 IMMT ACOT1 SLC25A2 SETD4 EEF2 TIGAR NDUFA13 CTU1 PAK5 TMED10 WASF1 NDUFA9 PTRH2 KLC4 ACCS COA4 TMEM177 ADPRS RPL27A MCRIP2 UQCRFS1 SNPH UBL4B MLH1 MTCH1 MRPL23 ANKRD44 ADH6 CYP27A1 KCNJ13 DNMT3A SDSL GDAP1L1 NDUFAF2 ARL6IP5 PARL PINK1 NIPSNAP1 CALR HLCS MRPL28 BAK1 NUDT13 LYRM4 ECH1 CCT7 ACSM5 ZDHHC8 DDT EMC2 ARMC1 SDHC TK2 MARS2 ATP7B SPSB3 SDHAF3 MTIF3 SAR1A BAD AARD PNPLA8 ASAH1 GSTA4 LRRK2 NPRL3 BBC3 MPC1 DNAJC11 TAFAZZIN FBXL12 GLOD5 FASTK WDR31 ALDH5A1 RBFA SCO1 GCAT TNFRSF1A MRPL46 FBXO21 OGDHL METTL17 AK2 ATP5MGL FABP1 TSTD1 OGFOD2 RAB32 ALAS2 SURF1 SDHA NIPSNAP3B ADCK5 CEP89 RICTOR MPV17L TTC24 LYSMD2 PDPR GADD45GIP1 TYK2 PRELID3B MIMS1 NDUFS3 VAPB RACK1 CFTR HEMK1 PHYHIPL TPP1 PTPN14 RSAD2 DNAJA3 ZNG1A CUTA AHCYL1 TECR FAHD2A ANGEL2 ZMAT2 NMNAT3 CAVIN4 MRPS6 CHMP2B SRBD1 MACC1 LSM14B BTG1 ATAD3B TRIB1 MMUT NDUFAF6 PGK1 ABCA4 ASIC1 PPP1R27 RPUSD3 SPATA9 ALDH3A1 BLTP3B UACA RDH13 SNN EIF5A PCCB RAB5C MLX ATP5MF-PTCD1 RPLP1 ABHD2 COX18 SAR1B PPP1R11 SDHAF2 ACAD9 RALA MRM3 SLC30A6 COQ2 PIGBOS1 SRC DMAC1 OGT HSPD1 PXMP2 SLC35B3 TMEM14C SLC25A33 ANXA6 MIPEP MCL1 HMGCS2 UQCC6 WSCD2 MTHFS RSPH3 SPNS1 DHRS3 COQ5 RAI14 MRPL51 C1orf53 CCDC54 VPS13A ACADM GJA1 CHCHD6 PTPN11 HOGA1 CRYZ PCCA BLOC1S1 SLC24A5 PPAN PSMD14 FHL1 RPS10 GALC YAP1 METTL15 FASTKD3 RSAD1 DOK6 IBA57 RAMP2 URI1 NDUFA8 GM2A PDIA4 TYMS MRPL27 COX7B IARS2 EFHD1 SACS DEPP1 RNF144B ARHGAP29 POLG IDH1 TSPO BCL2L10 MAGEA11 OXLD1 MTG2 PSTK HSCB RSRP1 CKMT2 NME1-NME2 PRDX4 RPL32 PYURF NDUFB3 MUTYH KLK6 MAVS DOCK11 CRLS1 CPT1C FAM185A NBR1 CBR3 PRELID1 LDHB IDH3B DOK5 SCARB2 COX6A2 MRPS33 DMPK RIMKLB COASY CROT UBE3B PCMT1 SLC25A18 PTPMT1 PXMP4 NDUFA12 CRYAB TUBB3 ARG1 NDUFAF8 NDUFB7 RNF123 TMEM68 DHX29 MTARC2 TMBIM6 TYMP PDHX RPL15 NME1 MRPS17 HSPA1L LETMD1 NOS2 NAV2 DHFR2 YRDC ERAP2 ITCH IRGM PCNA TIMM10B NUDT1 BTBD16 HMBS DENND2C NME3 TENT5B MACROD1 MLYCD MICU2 FBXL17 MRPS9 DMGDH CLTC MIX23 UPP2 CYB5A OTC COX7B2 CREB1 RHOT1 RNASEL RPS18 AASS ADSS2 PRMT9 TEFM WSB1 MRPL40 TARS2 TIMM9 AFG1L AMPD2 NUDT8 PDIA6 MPST CAVIN1 PTCD3 MPV17L2 BCAT2 DGUOK ACO2 NME4 GLS PYCARD SAT2 SPMIP5 SLC25A51 NIF3L1 DMWD ABCD2 USP54 MRPL15 GRPEL1 COA3 COX17 DUSP19 BTG3 PNPT1 GFER ABCE1 PPIF MMAA UCP2 CHAC1 TMEM65 EPHX2 GNAO1 TP53AIP1 MGME1 ITPR2 NUDT6 ABCD1 TMEM205 SHC1 ACSS1 COXFA4 FYN AMACR ACAD11 NDUFA6 IDH2 SLC25A41 GLRX5 MCUR1 TRMT61B CYP27B1 PPP1R15A USP53 EIF4EBP2 ALKBH7 ALG5 RPL23A RCAN2 MALSU1 CPS1 SLC25A13 HEBP1 GHITM BCL2A1 SMARCA4 MRPL2 EHD2 AURKAIP1 HIGD2A CUL2 ANXA1 PUSL1 TMLHE ACSF3 ECHDC1 TMIGD1 ALDH7A1 PDK3 MCCC2 NEFH POLR1G DACT2 ESR1 OXA1L SPR ANTKMT PNPLA4 CLUH OXCT1 SH3BP5 MSTO1 CAV1 NSUN3 GNG5 UNG MTO1 PDP1 VAMP1 AKR1B15 CAT ACTB POLRMT FIRRM SIAH1 CYB5B C8orf82 SLC16A1 CBR4 ACAT1 PLIN4 DLST RAB10 NOMO1 LYPLAL1 NUCB2 OGG1 PDSS1 TMTC1 NT5DC3 MRPL13 ARHGEF11 HNRNPK PTGR3 ARGLU1 CLPP SCCPDH CTPS2 BLID IER5L SLC25A21 PMPCA INTS14 SLC25A22 HIBADH SPAST TMEM256 PAIP2B GANAB ATAD1 HECW2 SMIM20 MRPL57 PDE12 CABS1 DNA2 TFR2 CLYBL AKR1B10 IFIT3 RUVBL2 MTRF1 SLC25A23 FBP1 AFG2A TBX15 OPA3 CA5B HINT3 PLPBP RPL18 SIRT4 PRKAR2B SLC25A43 MFF SLC25A30 ATPAF2 CCSER1 TET1 GOT2 LIG3 MTERF3 C1orf115 MTERF4 PPCDC TMEM87B PHB1 MICOS10 TOP3A KLHDC9 CHCHD1 FLOT2 PRICKLE3 HDAC6 RAP1B PIN4 ADO G6PD RARS1 TTC27 MRPL4 KYAT1 LDHD BPNT1 MAOA TUBB PGRMC2 TCAIM HARS2 HMGCL DNAJC5 HTRA2 RAB40AL GATM COX4I1 METTL5 BCKDHB QSOX2 ATP5PF ANKRD33B CLN6 IDNK THEM5 OMA1 DCXR FANCG CPT1A ACSL1 KIAA0930 NDUFAF7 ALDH1L1 NRDE2 COX14 SLC25A15 NADK2 CITED2 HFE SMS RPS13 ARMCX6 STYXL1 ABCD3 SLC25A3 DYNC1H1 FAM149B1 MSRB3 NDUFA7 SLC25A52 PRKN ZNF7 GCDH ANGPTL6 FEN1 PRMT6 LMBRD1 SARDH MRPL32 HSD3B1 MYCBP BOLA3 MGARP SLC44A5 HSP90AB1 SCP2 NME7 CMC4 CATSPER2 SIAH2 ADGRF4 NDUFS8 ACOT9 ACP6 LONP1 QTRT2 SELENOO CYC1 BRD1 PNPLA3 NSUN4 PCK2 FHIT GLRX2 LETM2 SHMT2 TMEM186 DHX32 TMX1 WSCD1 KCNJ11 CYP20A1 SLC25A46 HDDC2 MRPL39 ATP5MC3 UQCRC1 DISC1 RIPOR1 TFAM SMAD2 CYP51A1 CENPX HBB TWNK AP5M1 ZBED8 GSE1 M1AP MMADHC MRPS24 DDIT4 HTATIP2 MTRFR COA6 DUS1L MRPL38 ECHDC3 TMCO6 POLB PODN SPARC FBXO17 CHPT1 TIMM29 MMAB CHDH PPP1R14A TANGO2 CORO6 KCTD6 PET117 VWA8 NKAP SFXN4 MSRB2 PDK1 BCL2L11 PKM TEAD1 LMAN2 ARG2 KRT17 BAG2 ID2 NDUFA3 MRPS25 MRPL50 DNAJC28 CKMT1B DNAH2 ATAD3A MRPS30 STARD13 PPA2 FLOT1 RPL11 FGF13 RRBP1 MRPS15 NDUFA11 C2orf69 SACK1F SIAH3 COXFA4L2 MRPL9 SLC27A1 TBC1D32 MRPL33 VIM PDP2 PKD2 TMEM242 PYCR1 XRCC3 COX11 ARL8A DECR1 NFU1 P4HB PLGRKT DGLUCY OSGEPL1 COQ10A RTL10 GNB2 AADAT DHCR24 USP9X NARS2 NDUFV3 ANXA2 TMEM126B GART METRNL AIM2 TSC1 STXBP1 COX7A2L FUNDC1 TOMM34 COX15 NDUFB5 ATP5ME PDHA1 MYH9 CRAT RAB2A FOXRED1 NDUFB6 MTERF1 ASS1 OGDH TNFSF12 ADCK2 CIBAR1 PLSCR3 PPP1CC RPSA DDX28 LRP2 TYR ACSL6 MCCD1 VCP GPS2 MTHFD2 BLOC1S2 ECSIT REM1 MAPK12 ALDH4A1 CDRT4 ATP5MF TRIAP1 ABCB7 HACD3 CFL1 FRAT2 ARMCX3 BSG ARMCX2 GUK1 SLC71A1 PIWIL4 RPL30 PSEN1 OAS1 PPME1 GRPEL2 MMD RAB11B SUCLA2 IRF5 RAB21 TMEM71 SAMD8 SPG7 TMEM223 LYPLA1 PEX3 SLIT3 GCSH VARS2 RPL6 ANXA10 MRPS18C COQ3 RAB11FIP5 RFC5 ADCK1 TRUB2 BRI3BP HECW1 ATCAY PPM1K ASAH2 POLM MANF GRHPR FGF14 SLC25A11 SLC25A39 LETM1 CCDC182 NOA1 UQCRC2 SFXN3 ATP5MK CHCHD7 LRPPRC RMND1 CYB5R3 DAP PSAP NAPG IRS1 P2RY1 RANBP6 IGF2R BDP1 CSKMT SLC24A4 HADHB LARS2 POR FAM194C CIMIP5 ST8SIA1 COX8C WDR82 FH TERT HSP90B1 TCHP OSBPL2 GSTM4 UCP1 RPL4 ATP5MC1 RAB7A PHKA1 RAD51 HYOU1 SRPRB TSFM CCAR2 DHRS4 TAF3 MRPL35 ALDH1A3 LRRC63 FNIP2 CCDC127 BACH2 LATS2 ICA1L XIRP2 P2RY12 MTARC1 CYP17A1 GPAT2 MRPS18A MRPL17 TMEM39A ENO1 MTCP1 AGK KCNK12 TKT HSD3B2 MDH2 COX7A2 PRR5L ANKRD52 PAM16 PRSS35 TAMM41 EHHADH CUEDC1 CHKB XKR9 HADHA PC MTERF2 IREB2 EEFSEC NUDT5 SMIM12 GMFG CAPRIN2 SLC25A31 SLC19A2 SENP2 ABAT RPLP2 ARL2BP GLDC SLC37A4 DNAAF3 RAB3D P4HA1 CYB5R1 RPL39 RPN2 RPUSD4 NSUN2 EIF4G1 MUL1 BBOX1 ENDOG HIP1 HEATR6 HSD17B4 ATP5F1D ATRN ATP6V1A HDHD5 PANK2 HIBCH IMMP1L ARHGAP25 PARP2 SYBU PAICS TRMT1 NDUFC2 EIF2S2 SPHK2 PUS10 COX5B CCDC136 PKLR PITRM1 RNLS TMEM144 SMDT1 COX7C NAXD FAM181B PRELID3A PAPSS1 NIPSNAP3A KCTD18 DNAAF9 HSD17B10 PON2 ETF1 CACNA2D2 TMEM101 FAM222A RPN1 FOXM1 QTRT1 GPT2 MRPL43 MARCHF5 NRP1 USP34 KYAT3 BPHL POLQ MTFP1 CYP1A1 BID ACOD1 AMT BRCA1 CA5A ACSM1 CCS SLC30A9 RAB4B MTFR1 FASN VDAC1 TIMM13 SYNJ2BP KLHL29 PGAP4 MRPS23 DES ESR2 TMC3 TIMM17B TP53I11 TMX2 PDK4 ALDH2 NF1 PDE2A PRIMPOL COX6A1 ACAD10 FKBP4 PTCD2 RAB18 NDUFV1 RPL10A GGPS1 STARD7 PPP1R13B PRKCA MRPL58 CDK5 C1QBP POLG2 ARF1 DHRS4L2 TIMMDC1 DTYMK AR GK SMCP AKR7A2 SYPL2 FARS2 TIMM22 RAD51C SLC25A34 TOMM20 YWHAE PJVK AKR1B1 RPL19 DHRS7B PLS3 HCFC1 RPL34 PI4KA COX6B1 RPS8 STAR TMEM141 BOK DELE1 UQCRB SAT1 LACTB2 CLIC1 ARL8B WWOX C15orf61 ABHD16A PREPL RPL8 MYL10 THAP3 PTS ITGA3 HK2 SLC22A4 SLC25A35 RPS6KB1 GIT1 ABHD10 ATG4D MRPS11 TMEM69 MRPS34 PAPSS2 PARP1 AKT1 PHYKPL SHMT1 ARL2 DLAT ATP5F1B COA7 IFI6 RPS9 NWD2 MRPL52 RPS6KA6 SLC25A45 COQ8B RAB5IF MRPS31 OPA1 FSIP2 BCAP31 MYL6 BAX SBDS TDRKH CD164L2 LIPT1 TSPOAP1 COQ10B GPD2 CD38 FIS1 AMPD3 MYH10 STX17 TEX47 CSE1L HADH ATG2A NF2 ATP5MC2 KANSL2 LAP3 SUOX LMNA ANKRD34C ACOT8 RARS2 ID3 ATP5PO MTOR MRPL37 ZNF200 STK10 PDIA3 SLC27A2 MRPL36 COX6B2 CARS2 LSS PRDX1 TDRD7 COA5 DPYSL4 CHCHD4 ZNG1B PUS1 UBIAD1 SIRT1 TNRC18 BCKDK MRPS22 GPX4 TIMM8A OAT AK5 TMEM176A MRNIP SQOR VPS13D C6orf136 GLYCTK CMC1 OXSM TRMT5 ZNG1C PABPC5 MOBP BNIP1 TXNDC5 HSPA5 MECR ETFDH ABCA1 BCO2 INPP4A SLC25A1 OXNAD1 MKKS PPT1 CPT2 TMEM184C TOMM40L RAP1A MRPL41 COX4I2 CANX ATP13A2 CPOX FAM162A TFRC EPDR1 OCIAD1 CYP11A1 RHEB AKAP1 XPNPEP3 TRAF6 MTX2 EXOSC8 ADHFE1 COX7A1 RTKN RIMKLA ACSL3 MRPL24 BRINP3 ATP5F1E SDHD GFM2 ERCC6L2 FUNDC2 TOMM70 DBT L2HGDH COX16 VAT1 PCLAF SFXN5 GATD3 SLC8A3 DCAKD EXOG TMEM263 CCDC120 SLC7A4 MISO1 TOMM40 TXN ABCB8 NFS1 ATP5MG EVI5L THG1L CMPK2 RNASET2 MRPL44 AGMAT ME2 FKBPL RPS3 PEX11B MTIF2 ZBTB32 FLVCR1 CKMT1A KCNMA1 YBEY ERLIN2 C14orf119 GDAP1 ERCC8 LAMC1 CDIPT TRIM42 SLC25A24 MRPS12 BLTP3A KARS1 ARF4 FASTKD1 ME1 LIPT2 CLIC5 PPEF2 SMIM8 FKBP10 GPRIN3 C21orf140 RPL13 CEACAM19 NIT2 MCU APEX1 ATP5F1A PRDX2 GLS2 GALK2 HCCS CRACDL HK3 MRPL49 YWHAZ NDUFAF3 SPATA18 NOX4 CASP2 GLUL RAD21 BDH1 SUPV3L1 HSPA8 ATP7A TRPM8 UQCR11 PLEKHN1 APTX ABCA13 ATPAF1 MTHFR ECHS1 GMPPB COQ4 DNAJC15 FDX2 SMAD7 DHRS2 ANKRD61 PRM1 TMEM126A MYL12A MTFMT COX8A SLC25A10 GTPBP3 FECH MRPL1 G0S2 MRPL11 ETFB MRPS35 NQO1 MTHFSD RPL5 SEPTIN4 NDUFS6 GK2 LIAS SPTLC2 NUDT2 TOMM7 KDR AFG3L2 PYCR2 ENTREP3 MRM2 AGXT GNB1 MPC2 CLEC16A MRPS10 NDUFB2 MTCH2 CMC2 MTRES1 ACSM6 MRPS14 MAIP1 STOML2 DUSP21 DDX49 NDUFS5 CASD1 ATP2A2 PRUNE2 TRPT1 SH3GLB1 SUCLG2 SLC27A3 SLITRK3 NDUFAB1 RMDN1 PRDX3 H2AZ2 ERAL1 SIRT3 ETHE1 PPRC1 CIMAP2 PHB2 NAXE PDE1C LRRC59 ECHDC2 RPL31 GALNT3 MGST1 SIRT7 GATC CMSS1 SLC25A6 PTCD1 COMTD1 CIAPIN1 MPG PNPO HKDC1 SERAC1 GPATCH8 MTG1 MRPL22 XAF1 EPS8L3 PRODH TSPAN6 PMPCB CDK5RAP1 PGM2L1 SLIRP IDI1 ESYT1 GRAMD4 OTULIN SSR4 LYRM9 FXN STS KGD4 UQCR10 PSMG4 TRNT1 TRMT11 CBS MARCHF7 C6orf47 RAB24 MTR AGPAT1 YWHAQ BCL2L13 MRPS18B FAM171B ENTREP2 LYRM2 TMEM243 ACADL AKAP10 ACOT2 ACSL5 CHCHD10 GLUD1 CASQ1 QDPR KIAA1191 ERCC1 ISCA1 FASTKD2 SECISBP2 MIGA1 MYOM2 GTPBP6 ADCY10 PRKACA POLDIP2 HSPA1A MRPL20 GRSF1 SPTLC1 PGAM5 SMURF1 NUBPL SERP1 TRMT2B SPTA1 SOCS3 NGRN GSTK1 TXNRD1 ATP5F1C HACL2 QRSL1 DMAC2L TTC32 FADS1 KRT5 GSR MRPL10 KIF5C ALDH1B1 KRT14 MFN1 AK3 CYP11B1 HAX1 PCBD2 APOO YJEFN3 ATP5MJ RTN4IP1 APEX2 RPL3 TRIT1 MRPS27 CHCHD2 VDAC2 IDE HINT2 MOCS1 DHRS7 ABCF2 PAQR9 MMACHC GSDMC KRT6B DHX30 ZFAND4 SLC9B2 PTCHD4 CISD2 ACSM2B SLC44A1 RPS19 ARF5 D2HGDH THNSL1 SDR39U1 AMPD1 ECI1 PPOX UTP23 MCAT NDUFA10 PRDX5 MRPL42 FKBP11 ETFBKMT ALDH9A1 TRPC4AP NDUFAF5 LMAN1 BOLA1 DARS2 DTX3 ATXN2 GSTP1 CTU2 ARMC10 FHIP1B MCCC1 LYRM1 SDHAF4 TTC19 ATIC HINT1 TUSC3 DEPTOR EMC8 UCP3 FAAH TOMM22 METTL9 HELZ2 THEM4 ATP5IF1 PTK7 EFCAB6 MTX3 OXR1 ZNF223 ARF6 GLUD2 OXCT2 NARS1 TST SPATA20 MRPL14 CARD9 UBE2N USP24 LRRC75B AKR1C4 CDS2 HSPA9 FAHD1 NTHL1 ELAC2 DUT UQCC5 FBXW5 SLC25A38 PTRH1 PAGE1 MRPS7 GMFB DDOST SLC25A26 TAGLN2 AIFM2 GLYAT METAP1D BAG5 EMC1 FAHD2B FADS2 GAPDH KIF1B MRPL55 HDAC8 ACADSB SACM1L LAMTOR3 MAPK1 ETFRF1 SETD9 SPART CDK18 ME3 COMT IFI27 FBXO7 DTNB GTPBP8 ACE KIF1A MTHFD1 GATB GSK3B GMPR DNM3 LPCAT1 SLC25A42 HSP90AA1 C18orf63 MRPL47 UBB ASPNAT DNAJA1 DCAF5 SOD1 USP9Y DOK7 CDCA5 ACSS3 TMEM70 MSRA DAP3 AIMP1 MTHFD1L LPIN1 IL18R1 ENOSF1 SLC25A32 HEMK2 GARS1 SLC25A25 ROMO1 TUBB1 AMBRA1 AK4 SLC25A29 CYCS BCL2L2 MTFR1L PDHB CDK1 RPL17 NNT RPL18A PMAIP1 RPIA LRRC10 ACAA1 NIPSNAP2 MTX1 MRRF NLRX1 HLTF TIMM44 KCNJ1 SYNGAP1 ALKBH1 FAM162B NUDT9 ASPDH IQCC RPS14 DNAJC19 CERK RANBP2 HAGH MICOS13 BCL2 SGK1 SLC25A27 SPATA2L SLC25A40 ATP5PB MFN2 PDF TXN2 TANC2 RPL35A SLC35F6 CEBPZOS HSPB1 TMED9 IMPA2 MACIR PNKP HAO2 MRPL21 NDUFA1 DNAI4 HSD17B8 TIMM17A RPL23 ATG2B SLC35E1 S100A10 AARS2 SLC25A28 RHOA BCKDHA AP2B1 SLC8B1 MRPL18 DAOA LRRC24 DLD CDK7 FDXR MRPS5 TIMM8B TIMM10 DOCK8 DHODH MTPAP MOGS ABCB10 SMYD5 COQ9 FBP2 PPP1R9B CS TAL2 CEND1 ZCCHC24 FDX1 NDUFB11 EARS2 BIK AGR2 PARK7 FASTKD5 INTS6L NDUFA2 COX19 PTGES2 THAP9 SELENOV FBXO11 FMC1 SDHAF1 ZNF428 RPS17 TOMM20L MSS51 CALHM2 ZNF331 NDUFB8 MYH15 FPGS RPS15A MTHFD2L IDH3G IMMP2L DPM1 DDX3X ZSWIM2 DGAT1 RPUSD2 MCUB GREB1L AIFM3 PRKCE FTMT AQP3 EEF1B2 PDHA2 RPS16 ACLY CPT1B MARVELD1 DBI ZNF205 FTL GFAP DNMT1 DENND2D MSH3 FOCAD TRMT10A GDPD1 RHOT2 HNRNPL MRPL3 NT5DC2 TIMM23B UBE3C TIMM50 C6orf118 TFB1M TXNRD2 SNCA DUS2 TOP1MT UBE2H FLAD1 RIOK2 ACOT13 TRABD NT5M LARP4 SLC25A19 TRMU DNAJB6 AGPAT4 SFXN2 COX5A SAMM50 RAB3A SPIRE1 SLC25A36 MLEC ACSM2A MIGA2 WARS2 KIAA2013 IVD PLD6 ARMS2 PRDX6 CYBC1 DNM1L NOCT UQCC2 TXNDC15 GFM1 TIMM21 TMEM37 GLCCI1 EPHX1 MTRF1L PPTC7 UBA1 CLPB ATPSCKMT CRY1 APOOL TSGA10 SND1 NDUFV2 STOM MRPS28 METTL4 FAAH2 SLC11A2 ZNFX1 MRPL12 COA1 ACBD3 CFAP91 FGFR1OP2 SIRT5 COX6C ATP6V1B2 CIDEA MRPL30 RPL10 SLC25A5 RPL7 COQ6 TPI1 PYROXD2 RECQL4 NDUFS1 ACSM4 ADGRL2 NDUFS4 ALKBH3 HPDL MIEF2 NDUFA5 RDH14 OSBPL1A AGPAT5 RIDA BNIP3L MICU1 ZZEF1 PIKFYVE RIPK3 GUF1 SS18L2 NDUFB4 COQ8A CLPX GPAM PRELID2 GSTO1 NUP133 NEU4 CDC42 HTD2 SPRYD4 SLC25A47 LYSMD1 YWHAH CCDC90B ALDH18A1 MIMS2 SLC25A44 PISD BCS1L GPX1 FKBP2 COX20 WDR81 YARS2 SEC11C ECI2 ARMCX1 RMDN3 ETFA CHCHD5 RPL38 TOMM6 TANK NGB SLC25A48 C5orf63 MRPL48 GTPBP10 DNASE1L2 MPC1L DHTKD1 CAPN10 BPNT2 HEATR1 ISOC2 SNAP29 TBC1D9B KMO NLN GCLC ACACB TRMT10C EFL1 CARD19 CALU CHCHD3 PHYH RNASEH1 SPHKAP DNLZ SNCB RAB1B ABHD11 KRT16 AIFM1 HSDL1 RFK RPL36 ACOT11 TAT GPR87 RAB14 SLC25A37 TMEM160 JAK2 MTFR2 AUH COQ7 DIABLO ZC2HC1C ATP5PD VDAC3 HK1 ASB9 TUFM RPLP0 C15orf62 TRAP1 NRDC PRMT1 MLXIP PCMTD2 DUSP18 VWA5B2 AQP1 TACO1 PET100 ALDH1L2 TMEM179 CASP9 SLC25A4 AURKA MRPL16 NDFIP2 PARS2 MRPL19 COA8 SLC9A6 MIEF1 YIF1B HSPE1 UQCRQ SDHB ATP23 SARS2 LRRK1 CNP NDUFAF1 CASP3 NGDN EPRS1 FTH1 TSLIG2 NDUFB10 RUNDC3B GSTZ1 LDHAL6B BCL2L1 MRPS26 NOL7 FASTKD4
